Paper: PMC5768885
Gene lists read by software from the paper's tables and supplementary files (Rummagene). Names were converted to human gene symbols, whatever the organism studied; row order is not kept.

Column: mmc2.xlsx-Table_S_1-Unnamed_1
Caption: suspension culture after two passages. Representative genes showing up- and downregulation are presented in **Tables S1**  Table S1. Representative Upregulated Genes in TkDN4-M Organoids When Cultured in Happy Cell ASM Compared with in Matrigel, Related to Figure 6
Genes (92): UGT2B7, B3GNT8, ADH1A, SLC17A4, JAML, PHGR1, MAF, UGT2B11, CYP27A1, MYO1A, ANPEP, LAMA1, DUSP1, MYLK, CDHR5, C11orf86, H2AC19, GPR15LG, SLCO2A1, C17orf78, IFIT1, MNMIP1, GLTPD2, UGT2B10, HHLA2, IFI6, RBP2, MEP1A, CA2, LRRC19, DUOX2, LGALS2, FABP6, SLC11A2, NDNF, EGLN3, BST2, SMPD3, BTNL3, MUC13, AQP10, AQP12A, CIDEB, MUC17, SLC5A1, IFI27, TFF3, LGALS4, CKB, ABCB1, H2BC5, PPP1R14D, NDRG1, UGT2B15, CEACAM7, GPA33, TONSL, ANKRD37, ARHGAP45, TNFSF15, ADH1C, ADH4, HPGD, MTTP, COXFA4L3, SELENOP, TTR, ACE2, CA4, HSD17B2, SLC26A2, VSNL1, H1-2, AFP, GBA3, RNF186, SLC51B, ALDOB, C1QTNF12, GSTA2, ERICH4, ENTPD8, C4BPB, BTNL8, APOA2, IGFBP5, GPR37L1, GPER1, PIGZ, LRRC66, GC, REG3A

Column: mmc3.xlsx-Table_S2-Unnamed_1
Caption: two passages. Representative genes showing up- and downregulation are presented in Tables S1 and **S2**  Table S2. Representative Downregulated Genes in TkDN4-M Organoids When Cultured in Happy Cell ASM Compared with in Matrigel, Related to Figure 6
Genes (82): PTTG2, SOX8, SUSD3, PADI1, CIT, PSAPL1, ALDH3A1, MAP3K20, BCS1L, CDK1, HMMR, UCHL1, BTBD16, ASIC1, GNAZ, BLMH, SALL2, INHBB, ASPH, NPM3, NEURL1, STMN1, TSPAN4, CENPU, KCNC3, TLN2, TOP2A, NUSAP1, CENPN, PRSS36, JAK3, UBE2T, PANX2, RGS10, ACSM3, PYGL, PTTG1, LRRD1, CSRP2, CDCA7, MYMK, YY2, DUT, C9orf152, ARHGAP5, CALB2, FLNA, PBK, KITLG, ADCY3, LRP8, DLGAP5, SMOC2, DNMT1, IFFO2, LYPD8, MAB21L2, LCE1E, KYAT1, PCSK9, GPSM1, CEP55, CCNB2, CDKN3, ANKRD33B, CENPW, DNAH2, FBLL1, CENPF, DEFB1, NCAPD3, CABYR, MEX3A, NAP1L1, HMGB2, KREMEN2, PCYOX1L, SLC7A2, KRT13, MSN, KRTAP19-2, CMSS1
